Paper: PMC11446812
Source: Rummagene, which extracts columns of genes from supplementary tables. Genes are given as human symbols even where the study used another organism, and not in the table's order.

Column: Table1.xls-S1-Supplementary_Table_1_The_39_TLS-RGs_obtained_from_the_TCGA_dataset
Genes (39): CCL18, CCL19, CCL2, CCL20, CCL21, CCL3, CCL4, CCL5, CCL8, CCR5, CD200, CD38, CD4, CD40, CD5, CSF2, CXCL11, CXCL13, CXCL8, CXCL9, CXCR3, FBLN7, GFI1, ICOS, IGSF6, IL10, IL1R1, IL1R2, IL2RA, IRF4, MS4A1, PDCD1, SDC1, SGPP2, SH2D1A, STAT5A, TIGIT, TNFRSF17, TRAF6

Column: Table1.xls-S2-Supplementary_Table_2_The_co-differential_expressed_genes_between_TLS_clusters
Genes (218): ABI3BP, ADAMDEC1, AIM2, AOAH, APOBEC3G, APOL3, ARHGAP30, ARHGAP9, ARHGEF6, BIN2, BIRC3, BLK, BTK, BTLA, C16orf54, C1QC, C3AR1, C7, CCL13, CCL17, CCL18, CCL19, CCL5, CCR2, CCR4, CCR5, CCR7, CD180, CD19, CD1B, CD1C, CD1E, CD2, CD22, CD247, CD28, CD300LF, CD37, CD3D, CD3E, CD3G, CD4, CD40LG, CD48, CD5, CD52, CD53, CD6, CD69, CD74, CD79A, CD79B, CD84, CD8A, CD96, CHIT1, CHRDL1, CIITA, CLDN18, CLEC10A, CMKLR1, CORO1A, CR2, CRTAM, CSF2RB, CST7, CTLA4, CTSE, CXCL10, CXCL11, CXCL13, CXCL14, CXCL9, CXCR3, CXCR4, CXCR6, CYBB, DMBT1, DOCK2, DOCK8, DOK2, EBI3, EOMES, EVI2B, F13A1, FASLG, FCRL2, FCRL3, FCRL5, FGL2, FOLR2, GBP1, GBP4, GBP5, GPR171, GPR174, GZMA, GZMB, GZMH, GZMK, GZMM, HCK, HCLS1, HLA-DMB, HLA-DOA, HLA-DOB, HLA-DPA1, HLA-DPB1, HLA-DQA1, HLA-DQA2, HLA-DQB1, HLA-DQB2, HLA-DRA, HLA-DRB1, HLA-DRB5, HSD11B1, ICOS, IGSF6, IL10RA, IL16, IL21R, IL2RA, IL2RB, IL2RG, IL4I1, IL7R, IRF4, IRF8, ITGAL, ITGB2, ITK, ITM2A, KLHL6, KLRB1, LAPTM5, LAX1, LCK, LCP1, LGALS2, LILRB1, LILRB4, LTB, LTF, LYZ, MAP4K1, MARCO, MMP7, MNDA, MPEG1, MS4A1, MS4A6A, NCKAP1L, NCR3, NKG7, P2RY10, P2RY13, PDCD1, PIGR, PIK3CG, PIM2, PLA2G2D, PLEK, POU2AF1, PPP1R16B, PSTPIP1, PTAFR, PTPN22, PTPN7, PTPRC, PYHIN1, RAC2, RASSF2, RCSD1, RUNX3, S100B, S100P, SAA1, SAMSN1, SCGB1A1, SCGB3A1, SELL, SELPLG, SFTPA1, SFTPA2, SFTPC, SH2D1A, SIGLEC10, SIRPG, SIT1, SLA2, SLAMF1, SLAMF6, SLAMF7, SLAMF8, SLCO2B1, SP140, SPIB, SPN, SPOCK2, TAGAP, TBC1D10C, TBX21, TCL1A, TIGIT, TLR10, TLR8, TNFRSF13C, TNFRSF17, TNFRSF9, TNFSF13B, TRAF3IP3, TRAT1, UBASH3A, VCAM1, VPREB3, WAS, ZAP70, ZBP1

Column: Table1.xls-S3-Supplementary_Table_3_The_primer_sequences_for_qRT-PCR
Genes (5): CD5, ICOS, IL1R2, IRF4, MS4A1
